Source: Rummagene, which extracts columns of genes from supplementary tables. Genes are given as human symbols even where the study used another organism, and not in the table's order.

Genes (5): BAX BCL2 BCL2L1 CDKN1A GLB1
Column: ACEL-24-e70108.nxml-TABLE_3-Arterial_cells; ACEL-24-e70108.nxml-TABLE_4-EC

Paper: PMC12341813
